Paper: PMC9626605
Gene lists read by software from the paper's tables and supplementary files (Rummagene). Names were converted to human gene symbols, whatever the organism studied; row order is not kept.

Column: 41598_2022_22503_MOESM1_ESM.docx-0-Unnamed_0
Caption: The median expression levels in patients with pulmonary bacterial infections were 2.84 (**1**)  Supplementary Information 1
Genes (8): IL10 IL17A IL17F IL2 IL22 IL4 IL5 IL6
